Source: Rummagene, which extracts columns of genes from supplementary tables. Genes are given as human symbols even where the study used another organism, and not in the table's order.

Genes (9): ALOX12, ANGPTL4, KLF10, NR4A2, NTF3, SERPINB9, SP110, VEGFA, XIAP
Column: mmc2.xlsx-Table_S7-Unnamed_2

Genes (41): ADRB2, ATM, BCL2, BCL2L11, BCL2L13, BCLAF1, BIRC3, BTG2, CARD9, CD74, CIAPIN1, DAPK1, ERN1, GCH1, HCAR2, HIP1, HTT, IFIH1, ITSN1, LTB, MADD, MBD4, NF1, NOD2, NR3C1, NTRK1, PGAP2, PIK3CA, PIK3CG, PML, PPP1R9B, PRDX2, PRKCD, PRKDC, RIPK2, SGK3, STAT5A, STK17B, TNFSF13B, TSC22D3, XRCC2
Column: mmc2.xlsx-Table_S8-Unnamed_2

Paper: PMC5641682
